Paper: PMC7360854
Gene lists read by software from the paper's tables and supplementary files (Rummagene). Names were converted to human gene symbols, whatever the organism studied; row order is not kept.

Column: fonc-10-01142.nxml--Id; fonc-10-01142.nxml--Unnamed_0
Caption: “N-stage (N0/N1-3),” “M-stage (M0/M1).” Several core genes were related to clinical parameters (Figure 4) (**Table 3**)  Correlation of 9-core immune-related DEG as well as risk score with clinical dataMMP9PDGFRAAHNAKOAS1OLR1RAC3IGF1PGFSH3BP2Risk score
Genes (9): SH3BP2, OAS1, PDGFRA, PGF, RAC3, AHNAK, OLR1, MMP9, IGF1
